Gene lists read by software from the paper's tables and supplementary files (Rummagene). Names were converted to human gene symbols, whatever the organism studied; row order is not kept.

Genes (137): ABL1, APC, ARID1B, BABAM1, BARD1, BCL6, BCORL1, BIRC3, BRAF, BRD3, CASP8, CBFB, CDC73, CDH4, CDK4, CDK8, CIITA, CREBBP, CRLF2, CRTC3, CTCF, CUX1, CYLD, DAXX, DICER1, DOCK8, EP300, ERBB4, ERCC2, ERCC5, ERCC6, ESR1, ETV4, ETV5, ETV6, EXO1, EZH2, FANCB, FANCD2, FANCM, FAT1, FBXW7, FGFR1, FGFR2, FGFR3, FIP1L1, FLT1, FLT3, FLT4, FOXO1, FUS, GATA3, GLI1, GNA11, HMBS, IGF1R, JAK2, KAT6A, KCNQ1, KDM5A, KDM5C, KDR, KEAP1, KMT2A, KRAS, KRT222, MAP2K2, MBD4, MED12, MEF2B, MEN1, MSH2, MTCP1, MTOR, MYB, MYBL1, NBN, NEIL3, NF1, NFKBIZ, NKX2-1, NOTCH1, NRG1, NSD1, NT5C2, NTRK1, NTRK2, NTRK3, NUP214, PAX5, PAXIP1, PBRM1, PDCD1LG2, PDGFB, PDGFRA, PDGFRB, PHOX2B, PIK3C2B, PIK3CA, PIK3R1, PML, PMS2, POLB, POLD1, POLQ, PRSS1, PTEN, PTK2B, QKI, RAF1, RASA1, RB1, RET, RHOT1, RNF43, RNF8, RSPO3, RUNX1, SDHA, SF3B1, SLX4, SMARCA4, SMC3, SMO, SPOP, SS18, TERT, TMPRSS2, TP53, TRIM37, UROD, USP8, WWTR1, XRCC4, YAP1, YWHAE, ZNF217
Column: NIHMS977514-supplement-Sup_Table_10.xlsx-SNV_Indel_Phased-Canonical_Hugo_Symbol
Caption: (stable expression of a luciferase reporter; Methods, Extended Data Fig. 5e and Supplementary Tables 9–**10**)

Genes (154): ABL1, APC, AR, ARID1B, AXIN2, BABAM1, BARD1, BCL6, BCORL1, BIRC3, BRAF, BRCA2, BRCC3, BRD3, BRIP1, CASP8, CBFB, CDC73, CDH4, CDK8, CIITA, CREBBP, CRLF2, CRTC1, CRTC3, CTCF, CUX1, CYLD, DAXX, DICER1, DIS3L2, DOCK8, EGLN1, EP300, ERBB4, ERCC2, ERCC5, ERCC6, ERG, ESR1, ETV4, ETV5, ETV6, EXO1, EZH2, FANCB, FANCD2, FANCM, FAT1, FBXW7, FGFR1, FGFR2, FGFR3, FIP1L1, FLT1, FLT3, FLT4, FOXO1, FUS, GATA3, GLI1, GNA11, HMBS, HNF1A, IGF1R, JAK2, KAT6A, KCNQ1, KDM5A, KDM5C, KDR, KEAP1, KMT2A, KRAS, MAP2K2, MBD4, MDM2, MECOM, MED12, MEF2B, MEN1, MSH2, MTOR, MYB, MYBL1, MYD88, NBN, NEIL3, NF1, NFKBIZ, NKX2-1, NOTCH1, NRG1, NSD1, NT5C2, NTRK1, NTRK2, NTRK3, NUP214, PAX5, PAXIP1, PBRM1, PDCD1LG2, PDGFB, PDGFRA, PDGFRB, PHOX2B, PIK3C2B, PIK3CA, PIK3R1, PML, PMS2, POLB, POLD1, POLQ, PRKDC, PRSS1, PTEN, PTK2B, QKI, RAF1, RASA1, RB1, RET, RHOT1, RICTOR, RIF1, RNF43, RNF8, RSPO3, RUNX1, SDHA, SF3B1, SLX4, SMARCA4, SMARCE1, SMC3, SMO, SPOP, SS18, TERT, TMPRSS2, TP53, TRIM37, TSPAN31, UROD, USP8, WT1, WWTR1, XRCC1, XRCC4, YAP1, YWHAE, ZNF217
Column: NIHMS977514-supplement-Sup_Table_10.xlsx-SNV_Indel_Phased-BestEffect_Hugo_Symbol
Caption: (stable expression of a luciferase reporter; Methods, Extended Data Fig. 5e and Supplementary Tables 9–**10**)

Genes (125): AGPAT2, AGR2, ATF5, ATP5IF1, ATP6V0B, AURKAIP1, B4GALT1, BASP1, BCL7C, BMP7, BRI3, C19orf33, C6orf141, CALML5, CALR, CARHSP1, CCN5, COPS9, CYB5A, DCTPP1, DDIT4, DHCR24, DHRS2, DKK1, DYNC2I2, ENO1, EVL, FBXW5, FDFT1, FHL2, FLNA, FUS, GFRA1, GPX4, GSTM3, H4C3, HES4, HMGN1, HMGN2, HSPB1, HSPB8, IER3, IFI27, IFI44L, IFIT3, IGFBP2, IGFBP5, IL20, ISG15, ITPRID2, JUNB, KCNK15, KRT18, KRT19, KRT81, LAPTM4B, LGALS1, LGALS3, LMTK3, LY6E, MARCKSL1, MAZ, MGP, MICOS10, MRPL57, MRPS34, MT-ATP6, MTDH, NDUFB10, NHERF2, NME3, NPDC1, NR2F2, NUPR1, P4HB, PARK7, PCP4, PHPT1, PKIB, PKM, PPDPF, PRDX5, PRSS23, PTP4A2, RHOD, RPL10, RPL22L1, RPL30, RPL36, RPS15, RPS29, S100A11, S100A14, S100A6, SAP18, SET, SH3BGRL3, SLC39A6, SLC7A5, SMIM22, SNRNP25, SPDEF, SRM, SSNA1, SSR4, STARD10, STC2, STMN1, STUB1, SULF2, SUSD3, SYT12, TFF1, TFF3, TMEM14A, TUBA1B, TXNL4A, UQCR11, XAF1, XBP1, YBX1, ZDHHC12, ZFP36L2, ZG16B, ZNF706
Column: NIHMS977514-supplement-Sup_Table_15.xlsx-Parental_WT3-Unnamed_0
Caption: (Extended Data Fig. 6p), and increased with time in culture (Extended Data Fig. 6q–r, **Supplementary Table 15**)

Genes (215): ACP1, ACTG1, ADRM1, ANXA2, AP2M1, APOE, AQP3, AR, ARPC2, ARPC3, ASCL2, ATP5F1B, ATP5MC1, ATP5MC3, B2M, BEX3, BID, BPTF, BST2, C14orf132, C1orf21, CALML5, CCDC57, CCDC85B, CCND1, CD24, CD47, CD63, CDV3, CLTA, CLTC, COPS9, COX4I1, COX5A, COX6C, COX7B, COX8A, COXFA4, CSTB, CTSD, CTTN, CYBA, CYCS, CYP1B1, DCXR, DDX5, DDX6, DHRS2, DUSP4, DYNC2I2, EIF1, EIF5A, EMC6, EVL, FAM89B, FASN, FES, FLNA, FTH1, FTL, FXYD3, G6PD, GAL, GAPDH, GATA3, GFUS, GNAS, GNG5, GSTM3, GTF3A, GUK1, H1-2, H2AC6, H2AX, H3-3B, HES4, HLA-A, HLA-B, HLA-C, HMGA1, HMGN1, HMGN2, HNRNPH1, HPCAL1, HSBP1, HSP90AB1, HSPA8, HSPB1, ID1, ID3, IER2, IER3, IFI27, IFI44L, IFIT1, IFIT3, IFITM3, INAFM1, ITGAE, ITM2B, KDELR2, KRT18, KRT80, KRT81, LAPTM4B, LGALS1, LGALS3BP, LTBP3, LY6E, LYSMD2, MDK, MESP1, METTL26, MGP, MOCS2, MRGBP, MRPL41, MRPS25, MSI2, MT-ATP6, MT-ND1, MT-ND5, MT-ND6, MXD4, MYL12A, MYL12B, MZT2B, NAA20, NAA38, NAPRT, NDUFB5, NHERF2, NMB, NME1, NME3, NME4, NPM1, NQO1, NUPR1, PCBP2, PCSK1N, PDXK, PDZK1, PFN1, PHPT1, PKIB, PKM, POLR2I, POLR2L, POMP, PPDPF, PPIC, PPP1R14B, PRDX6, PSMA3, PSMA4, PSMA7, PSMB9, PSME1, PSME2, PTPN1, RAC1, RBBP8, REEP5, RHOC, RHOD, RNF130, RNF213, RPL22L1, RPL23A, RPL26, RPL41, RPS21, RPS8, S100A10, S100A11, S100A14, SFN, SH3BGRL, SKA2, SKP1, SLC25A3, SLC25A5, SLC26A2, SLC2A4RG, SNRNP25, SNX3, SPATS2L, SQLE, STARD10, STAT1, STC2, STMN1, SULF2, SUMO3, SYT10, SYT12, TIMP1, TMBIM6, TMED10, TOB1, TPD52L2, TPM4, TRIM37, TRMT112, UBE2L6, UBE2S, UBE2Z, UQCRB, WASF2, XAF1, YTHDF1, YWHAE, ZDHHC12, ZFP36L1
Column: NIHMS977514-supplement-Sup_Table_15.xlsx-Parental_WT4-Unnamed_0
Caption: (Extended Data Fig. 6p), and increased with time in culture (Extended Data Fig. 6q–r, **Supplementary Table 15**)

Genes (199): ACTB, ALDOA, ANXA2, AR, ASS1, ATOX1, ATP1B1, ATP5F1B, ATP5F1C, ATP5IF1, ATP5MF, ATP5MJ, ATP5MK, AURKAIP1, B2M, BCAS3, BEX3, BLVRB, BMP7, BTF3, BUB3, C12orf75, C1QBP, C1orf56, CALML5, CAMTA1, CAV1, CCDC85B, CCND1, CD63, CDC42, CDK2AP2, CISD1, CLIC3, COA4, COX4I1, COX6C, COX7A2, COX7B, COX7C, COXFA4, CPE, CRABP2, CTNNB1, CTSD, CYBA, CYC1, DHRS2, DMKN, DUS1L, EEF1A1, EI24, EIF5A, ETFA, FAAP20, FDX1, FTH1, FXYD3, G6PD, GAL, GAPDH, GFRA1, GHITM, GPX4, GSTM3, GUK1, H2AJ, H2AX, HAGHL, HES4, HIGD2A, HLA-A, HMGA1, HMGN1, HNRNPH1, HSP90AA1, HSP90AB1, HSPA9, HSPB1, IFI27, IFI6, IGFBP4, IGFBP5, IRX3, ISG15, ITPRID2, KLF6, KRT18, KRT8, KRT81, LAMTOR1, LDHA, LDLRAD4, LGALS1, LGALS3, LRRC75A, LY6E, MCCC2, MDH2, MDK, MESP1, MGP, MRPL11, MRPL20, MT-ATP6, MT-CYB, MT-ND2, MT-ND4, MT-ND5, MT1X, MT2A, MYBL2, MYL12A, MYL12B, NCBP2AS2, NDUFA1, NICOL1, NMB, NOP10, NPDC1, NPM1, NQO1, OST4, PCMT1, PCP4, PGK1, PKIB, PKM, PMP22, POLD2, POMP, PPA1, PPP3CA, PRDX1, PRDX2, PRDX5, PREX1, PSMA3, PSMA4, PSMB1, PTMA, RABAC1, RACK1, RBM3, RDX, REEP5, RHOC, RNF7, RPL22, RPL22L1, RPL39L, RPS10, RPS12, RPS23, RPS6KB2, RRM2, RSF1, S100A10, S100A11, S100A13, S100A6, SCD, SDC1, SH3BGRL, SIAH2, SKP1, SLC25A3, SLC25A39, SLC25A5, SLC39A6, SLC3A2, SNRNP25, SNX3, SPATS2L, SQSTM1, SRM, SSBP1, SSU72, SUMO1, TFF1, TFF3, TIMCC, TIMM8B, TIMP1, TKT, TMED10, TMEM14B, TPI1, TPM1, TSPYL1, TSTD1, TTC3, UBB, UCP2, UQCC3, UQCRQ, VDAC1, VDAC2, ZFP36L2
Column: NIHMS977514-supplement-Sup_Table_15.xlsx-Parental_WT5-Unnamed_0
Caption: (Extended Data Fig. 6p), and increased with time in culture (Extended Data Fig. 6q–r, **Supplementary Table 15**)

Genes (280): ACTG1, AGR2, ALKBH7, ANXA2, ANXA6, AP2M1, APRT, AQP3, AR, ARF3, ARL3, ARL6IP4, ARPC2, ARPC3, ARPC5L, ATP1B1, ATP2B1, ATP5F1A, ATP5F1B, ATP5F1C, ATP5MC1, ATP5MC3, ATP5PB, ATP5PD, ATP5PF, ATP5PO, B2M, B4GALT1, BASP1, BEX3, BID, BRK1, BST2, C14orf132, C15orf40, C19orf33, CALM2, CARHSP1, CCDC85B, CCN5, CCND1, CD24, CD63, CD9, CDK4, CDV3, CEBPB, CENPV, CHLSN, CKS2, CLDN4, CLDN7, CNN2, COA4, COX4I1, COX5A, COX6C, COX7B, COXFA4, CRABP2, CRIP2, CSTB, CTSD, CYB5A, CYBA, CYC1, CYCS, CYP1B1, CYRIB, DDIT4, DHRS2, DKK1, DNAJA1, DNAJC1, DNAJC15, DYNLL1, ECHS1, EEF2, ELF3, ENO1, EPCAM, EPPK1, FABP6, FBXW5, FHL2, FKBP1A, FKBP4, FLNA, FTL, FXYD3, GADD45B, GAL, GAPDH, GDF15, GFRA1, GFUS, GNG5, GPRC5A, GPX4, GTF3A, GUK1, H1-0, H1-2, H2AC6, H3-3B, HES1, HES4, HLA-A, HLA-B, HLA-C, HMGA1, HMGB1, HMGN1, HOMER3, HSBP1, HSBP1L1, HSD17B10, HSP90AA1, HSP90AB1, HSPA8, HSPB1, HSPB8, ID3, IER2, IER3, IFI27, IFIT1, IL20, ITM2B, JUNB, KDELR2, KRT19, KRT80, LGALS3, LGALS3BP, LMTK3, LSM7, LXN, LY6E, MAL2, MDK, MEA1, MESD, MESP1, MGLL, MGP, MICOS10, MPND, MRPL14, MRPL57, MRPS11, MRPS25, MSRB2, MT2A, MXD4, MYEOV, MYL12B, N4BP3, NAA20, NAA38, NDUFA11, NDUFB5, NHERF2, NMB, NOL7, NOP53, NPDC1, NPM1, NQO1, NR2F2, NUCKS1, OAZ2, PBX1, PCBP2, PCP4, PDXK, PDZK1, PEBP1, PFDN5, PHB1, PKIB, PKM, PLK2, POLR2L, POMP, PPA1, PPDPF, PPFIA1, PPIA, PPIB, PRDX6, PRSS23, PSMA3, PSMA4, PSMB9, PSMD6, PSME1, PSME2, PTMS, RAC1, RAN, RBBP8, REEP5, RERG, RHOBTB3, RHOC, RNF130, RPL10, RPL13A, RPL18A, RPL23A, RPL26, RPL30, RPL36, RPL37, RPL41, RPS11, RPS15, RPS16, RPS19, RPS19BP1, RPS21, RPS23, RPS25, RPS27, RPS27L, RPS29, SAP18, SEC11A, SEMA3B, SFN, SH3BGRL, SKA2, SKP1, SLC25A3, SLC25A5, SLC26A2, SLC35B1, SLC39A6, SNRPD2, SNX3, SOD1, SOX3, SPATS2L, STAT1, STOML2, STUB1, SUMO2, SUMO3, SUSD3, SYT10, TFF1, TFF3, TGFB1, TIMM13, TIMP1, TMBIM6, TMED10, TMEM106C, TMEM14A, TMEM40, TMEM64, TOB1, TPI1, TPM4, TPT1, TRAPPC2L, TRIM37, TRMT112, TSPAN13, TSPO, TUBA1B, TXNL4A, UBE2L3, UBE2S, UQCR11, VMP1, YY1, ZFP36L1, ZFP36L2
Column: NIHMS977514-supplement-Sup_Table_15.xlsx-WT3_WT4-Unnamed_0
Caption: (Extended Data Fig. 6p), and increased with time in culture (Extended Data Fig. 6q–r, **Supplementary Table 15**)

Genes (385): AAMP, ACP1, ACTB, ADRM1, AGR2, ALDOA, ANAPC11, ANAPC16, ANXA2, AOPEP, AP1S1, AR, ARL3, ARPC4, ASS1, ATOX1, ATP1A1, ATP1B1, ATP5F1A, ATP5F1B, ATP5F1C, ATP5IF1, ATP5ME, ATP5MF, ATP5MJ, ATP5PB, ATP6V0B, ATP6V0E1, ATP6V1G1, BASP1, BCAS1, BCAS3, BEX3, BLVRA, BRI3, BUB3, BUD23, C12orf57, C12orf75, C19orf33, C19orf53, C1QBP, C1orf56, CALM3, CANX, CAPZB, CAV1, CCDC85B, CCN5, CCND1, CCT3, CCT5, CD164, CD320, CD63, CD9, CDC42, CDC42SE1, CDKN3, CEBPB, CEP15, CHCHD3, CHLSN, CISD1, CLIC3, CLPP, COA4, COMT, COPS6, COPS9, COX4I1, COX6C, COX7A2, COX7A2L, COX7B, COX7C, COXFA4, CPE, CRB3, CRIP2, CSTB, CTNNB1, CYBA, CYC1, CYP1B1, DCTPP1, DDIT4, DEF8, DHCR24, DHRS2, DKK1, DMKN, DNAJC15, DNAJC19, DUS1L, DYNC2I2, ECHS1, ECI1, EDF1, EEF1A1, EEF1A2, EEF1B2, EI24, EIF3I, EIF4A1, EIF5A, ELAPOR1, ELP2, ENO1, ETFA, ETFB, EVL, FAM174C, FBP1, FDX1, FHL2, FUS, GADD45B, GAL, GAPDH, GCSH, GDI2, GFRA1, GHITM, GLO1, GNAS, GNB2, GPR160, GPRC5A, GPX4, GSTK1, GTF2I, H1-0, H2AJ, HAGHL, HINT1, HMGB1, HMGN2, HNRNPA2B1, HNRNPF, HNRNPH1, HOMER3, HSP90AA1, HSP90AB1, HSPA5, HSPA9, HSPB1, HSPB8, ID1, IDI1, IER2, IER3, IFI27, IFI6, IL20, IMPDH2, INSIG1, IRX3, ISG20, JUNB, KCNK15, KIF22, KRT19, KRT80, LAGE3, LAMTOR1, LAMTOR4, LAPTM4B, LDLRAD4, LGALS1, LGALS3, LMAN2, LMNA, LMTK3, LRRC75A, LSM7, MACROH2A1, MAGED2, MAGOH, MARCKSL1, MAZ, MCCC2, MDH2, MDK, MESP1, MGLL, MGP, MGST1, MICOS10, MIMS2, MPG, MRPL11, MRPL28, MRPL33, MRPL41, MRPL57, MRPS34, MSMB, MSRB2, MT-ND1, MT-ND2, MT-ND4, MT-ND5, MT1X, MT2A, MTDH, MYEOV, MYL12B, MZT2A, MZT2B, NCBP2AS2, NDUFA1, NDUFA11, NDUFA5, NDUFA8, NDUFAB1, NDUFB10, NDUFB2, NDUFB8, NDUFS5, NECAB1, NECTIN2, NENF, NHERF2, NICOL1, NMB, NME1, NME3, NOP10, NPDC1, NPM1, NQO1, NR2F2, NUDC, NUPR1, OAS2, OAZ1, OST4, P4HB, PABPC1, PACSIN3, PARD6B, PCMT1, PCP4, PEBP1, PGAM1, PGK1, PHKG1, PHLDA2, PHPT1, PIP4K2A, PKM, PMP22, POMP, PPA1, PPFIA1, PPIA, PPP3CA, PPP4C, PRDX1, PRDX2, PRSS23, PSMA3, PSMA4, PSMA7, PSMB1, PSMB4, PSMB6, PSMB7, PSMD4, PTP4A2, PTPMT1, RAC1, RAN, RDX, REEP5, RERG, RGS16, RHOD, RNASEH2C, RNF7, RPL10, RPL11, RPL30, RPL31, RPL35A, RPL36, RPL37A, RPL39L, RPL7A, RPS15, RPS15A, RPS18, RPS19, RPS25, RPS27A, RPS27L, RPS29, RPS6KB2, RPS8, S100A10, S100A13, S100A14, S100A6, SAP18, SAR1A, SCD, SEC11A, SEMA3C, SERBP1, SET, SF3B6, SFPQ, SH3BGRL, SH3BGRL3, SIAH2, SKP1, SLC25A3, SLC25A39, SLC25A5, SLC39A6, SLC4A2, SLC7A5, SMIM22, SNRPA1, SNX3, SPATS2L, SPDEF, SQSTM1, SRP14, SSBP1, STARD10, STC2, STMN1, STUB1, SUB1, SULF2, SUMO1, SURF2, SURF4, SUSD3, SYT10, TAF1D, TFF3, TIMM8B, TIMP1, TKT, TMED10, TMEM134, TMEM147, TMEM40, TMEM59, TMEM64, TMSB4X, TPI1, TPM3, TPM4, TRA2A, TSPYL1, TSTD1, TUBA1B, TUBB4B, TUFM, TXNDC17, TXNL4A, UBB, UBL3, UCP2, UQCR11, UQCRH, UQCRQ, VAMP8, VDAC1, VDAC2, VGF, XBP1, YBX1, YIF1A, YWHAE, ZFP36L2, ZG16B, ZNF593, ZNF706, ZNHIT1, ZNRF1
Column: NIHMS977514-supplement-Sup_Table_15.xlsx-WT3_WT5-Unnamed_0
Caption: (Extended Data Fig. 6p), and increased with time in culture (Extended Data Fig. 6q–r, **Supplementary Table 15**)

Genes (300): ABI2, ACP1, ACTB, ACTG1, ADISSP, ADRM1, ALDOA, AOPEP, AP2M1, APRT, ARL6IP4, ARPC2, ARPP19, ATP5IF1, ATP5MC1, ATP5MC3, ATP5PF, ATP5PO, ATP6V0B, B2M, B4GALT1, BCAS3, BEX3, BID, BLVRB, BMP7, BOLA3, BST2, BTF3, BUB3, C14orf132, C1QBP, C1orf21, C1orf56, CALM3, CANX, CCT5, CD24, CDC42, CDK4, CDV3, CLDN4, CLDN7, CLIC3, CLTC, CNBP, COPS9, COX6C, COX7A2, COX7A2L, COX7C, COX8A, CPE, CRABP2, CTNNA1, CTNNB1, CTTN, CYB5A, DCTPP1, DDX5, DGUOK, DHCR24, DMKN, DNAJC19, DNPH1, DUS1L, DYNC2I2, ECH1, EDF1, EEF1A1, EEF1B2, EI24, EIF2AK2, EIF4A1, EIF5A, ENO1, EPPK1, EVL, FAAP20, FADS1, FDX1, FES, FKBP2, FLNA, FTL, FXYD3, GAPDH, GATA3, GCSH, GFUS, GNAS, GNG5, GPX4, GTF3A, GUK1, H1-2, H2AC6, H2AJ, H3-3B, HAGHL, HINT1, HLA-B, HLA-C, HMGN1, HMGN2, HNRNPH1, HPCAL1, HSBP1L1, HSP90AA1, HSPB1, ID1, ID3, IER3, IFI27, IFI6, IFIT1, IFIT3, IGFBP5, IMP4, ITPRID2, JPT1, JTB, JUND, KCNK15, KIF22, KRT7, LAGE3, LAMTOR1, LAMTOR4, LAPTM4B, LDLRAD4, LGALS3, LRRC75A, LSM5, LXN, LY6E, LYSMD2, MACROD1, MCCC2, MDM4, MEA1, METTL26, METTL5, MFF, MGP, MRPL11, MRPL14, MRPL41, MRPS16, MRPS23, MRPS34, MSI2, MSMB, MT-CO2, MT-ND1, MT-ND2, MT-ND4, MT-ND5, MT-ND6, MT1X, MT2A, MXD4, MYL6B, MZT2A, MZT2B, NAA38, NAA50, NBDY, NCBP2, NDUFB10, NDUFS5, NDUFS6, NECAB1, NHERF2, NICOL1, NME1, NME3, NME4, NOP10, NOP53, NSA2, NUDC, NUPR1, OAS2, OAZ1, OAZ2, ORMDL1, OST4, PARP14, PBX1, PCNP, PDXK, PDZK1, PFN1, PHB1, PHKG1, PHLDA2, PHPT1, PKIB, PLK2, PPDPF, PPP3CA, PRDX1, PRDX5, PREX1, PRR7, PSMA7, PSMB9, PSMC5, PSME1, PTMS, PTPN1, PYURF, RAB13, RARA, RBBP8, RBCK1, RDX, REXO2, RHOD, RNASEH2C, RNF130, RNF7, RPL23A, RPL24, RPL26, RPL35A, RPL37, RPL39L, RPL7A, RPS16, RPS19BP1, RPS21, RPS23, RPS27A, RPS7, RPS8, S100A13, S100A14, S100A6, SAMD9, SCD, SELENOT, SERP1, SET, SF3B6, SFN, SHFL, SIAH2, SIKE1, SKA2, SLC25A39, SLC26A2, SLC39A6, SMIM22, SOX3, SPATS2L, SPG21, SRM, SRP14, SSR3, SSU72, STARD10, STMN1, SULF2, SUMO1, SUMO2, SUMO3, SUPT4H1, SYT12, TAGLN2, TBCA, TFF3, TIMCC, TIMM8B, TOB1, TPD52L2, TPM1, TRMT112, TXNDC17, UBB, UBE2E3, UBE2L6, UBE2Z, UBL3, UQCRH, UQCRQ, VDAC1, VGF, VMP1, XAF1, XBP1, YWHAE, YY1, ZFP36L1, ZFP36L2, ZG16B, ZNF593, ZNF706, ZNHIT1
Column: NIHMS977514-supplement-Sup_Table_15.xlsx-WT4_WT5-Unnamed_0
Caption: (Extended Data Fig. 6p), and increased with time in culture (Extended Data Fig. 6q–r, **Supplementary Table 15**)

Genes (88): ACTG1, ATP5F1E, ATP5MC1, ATP6V1G1, B2M, BFSP2, BST2, CD63, CELSR2, CNPY2, COMMD6, COX6C, CRIP2, CXCL12, EEF2, EIF3L, H1-0, H2AC25, H2AJ, HEBP2, HNRNPA1, ID1, ID3, IFI6, IFITM3, IGFBP4, IGFBP5, IMPDH2, ISG15, JUN, KLF6, KLK11, LDOC1, LGALS1, MARCKS, MGP, MGST1, MLF2, MRPL41, MSRB2, MT-ND4, MT-ND5, MT2A, MYH9, NBL1, NHERF2, NOP10, NPM1, NPY1R, PCP4, PKIB, PKP3, PLAAT3, PPDPF, PRELID3B, PREX1, PSMA7, RBM3, RNF114, RPL10, RPL3, RSL1D1, S100A13, S100A6, SCD, SERF2, SFXN2, SIVA1, SLC25A6, SLC2A4RG, SLC39A6, SLC7A5, SMDT1, SPATS2L, SPTSSB, ST13, SUSD3, TFF3, TPD52L1, TPM1, TXNIP, UBE2S, UXT, YPEL3, ZDHHC12, ZFPM1, ZG16B, ZNF706
Column: NIHMS977514-supplement-Sup_Table_15.xlsx-Parental_Clone9May-Unnamed_0
Caption: (Extended Data Fig. 6p), and increased with time in culture (Extended Data Fig. 6q–r, **Supplementary Table 15**)

Genes (159): ACTG1, ADCY1, ADIRF, ADISSP, AGR2, AGR3, AHCY, ANTKMT, ARPC3, ATP1A1, ATP6V1G1, B2M, BBLN, BCAS3, BOLA3, C1QBP, C6orf141, CALML5, CALR, CCND1, CD24, CD63, CDC42EP5, CDKN1A, CELSR2, CHLSN, CKB, CLIC1, CLIC3, COPS9, COTL1, COX6C, CRABP2, CTSD, CXXC5, DKK1, DNAJC19, DNALI1, EDF1, EEF1A2, EID1, EIF5A, ELP2, EMP2, EVL, FOS, FTL, FXYD3, GAPDH, GCSH, H4C3, HAGHL, HEBP2, HNRNPH1, HSPB1, HSPD1, ID1, IER5L, IGFBP4, IGFBP5, IRX3, ISG15, JARID2, LAGE3, LGALS3, LLGL2, LPCAT1, MCRIP2, MEST, METRNL, MICOS10, MSRB2, MT-CO1, MT-CO2, MT-CYB, MT-ND5, MYL6, MZT2A, NACA, NBEAL1, NBL1, NDUFAF8, NECAB1, NFATC4, NHERF2, NPC2, NPM1, NQO1, NR2F2, NUCKS1, NUPR1, PCP4, PDZK1, PERP, PITX1, PKP3, PLAAT3, PMEPA1, POLR2L, PPDPF, PPIC, PREX1, PRICKLE2, PRSS23, PSMA7, RAB31, RNASEH2C, RPL12, RPL15, RPL29, RPL36, RPL37, RPL37A, RPL38, RPL6, RPL7A, RPS28, RPS4X, S100A10, S100A11, S100A16, S100A6, SEC11A, SELENOW, SEPHS1, SERBP1, SERF2, SERP1, SIAH2, SLC25A5, SLC25A6, SLC2A4RG, SLC39A6, SMIM22, SNRPE, SRM, SRP14, SULF2, SUSD3, TFF1, TFF3, TMEM106C, TMEM64, TMSB4X, TPM1, TRAPPC2L, TRIP6, TSKU, TUBA1B, TXNDC17, UQCRQ, VMP1, WDR72, YBX1, YBX3, ZDHHC12, ZFP36L1, ZFPM1, ZNF703
Column: NIHMS977514-supplement-Sup_Table_15.xlsx-Parental_Clone9Nov-Unnamed_0
Caption: (Extended Data Fig. 6p), and increased with time in culture (Extended Data Fig. 6q–r, **Supplementary Table 15**)

Genes (151): ADCY1, ADIPOR1, AGR2, AGR3, ARPC1B, ATP1A1, ATP5F1E, ATP5MC3, ATP5ME, BOLA3, BST2, BTF3, C6orf141, CALML5, CAV1, CD24, CDKN3, CHCHD10, CHLSN, CLIC1, CMC2, COL18A1, COMMD6, COPS9, COX17, COX8A, CTSD, CXXC5, DBI, DDAH2, DEF8, DKK1, DNAJC19, EEF1A2, EIF3L, EIF5A, EMP2, EVL, FOS, FTH1, FTL, FXYD3, GAL, GATA3, GCSH, H2AJ, H2AZ1, H4C3, HMGA1, HSBP1, HSPB1, HSPE1, IFI6, IFITM3, IGFBP5, IMPDH2, ISG15, ITGAE, JAK1, JPT1, JTB, JUN, KLF6, KLK11, LAGE3, LDOC1, LGALS1, LGALS3, LSM4, MAGED2, MGP, MKKS, MLF2, MPST, MRPL12, MRPL51, MRPL52, MT-CO1, MT2A, MTDH, MYBL2, NDUFAF8, NDUFB9, NDUFC1, NFATC4, NME1, NOP53, NPY1R, NR2F2, PDCD5, PDZK1, PIK3R1, PITX1, PMEPA1, POLR2L, PPIA, PRELID1, PRICKLE2, PRR13, PRSS23, RAB31, RACK1, RAD51C, RAMP3, RHOBTB3, RPL14, RPL15, RPL29, RPL35A, RPL38, RPL39L, RPL41, RPL7A, RPS21, S100A10, S100A13, S100A16, SELENOW, SERP1, SKA2, SLC25A39, SLC7A5, SLIRP, SMIM10L1, SMIM14, SMIM22, SPTSSB, SRM, ST13, STRAP, SULF2, SYNGR2, TBX2, TFF1, TIMP1, TKT, TMEM106C, TMEM64, TPI1, TRIP6, TROAP, TUBA1B, UBE2S, UGDH, UQCC3, UQCR10, UQCRQ, VMP1, YBX1, YPEL3, ZNF703
Column: NIHMS977514-supplement-Sup_Table_15.xlsx-Clone9May_Clone9Nov-Unnamed_0
Caption: (Extended Data Fig. 6p), and increased with time in culture (Extended Data Fig. 6q–r, **Supplementary Table 15**)

Genes (187): ABCB11, ABL1, AKT3, ALK, APC, ARHGEF12, ARID1A, ARID1B, ATR, AXL, BARD1, BCL6, BCOR, BRAF, CARD11, CBFA2T3, CBFB, CBL, CCND3, CD79B, CDH4, CHEK2, CIC, CIITA, CREBBP, CRTC3, CTNNA1, CUX1, CXCR4, CYLD, DCLRE1C, DDB1, DICER1, DOCK8, EGFR, EME1, ERBB2, ERBB3, ERBB4, ERCC3, ERCC4, ERCC6, ESR1, ETV1, ETV4, ETV5, ETV6, EWSR1, EXT2, EZH2, FAAP100, FANCA, FANCB, FANCD2, FANCD2OS, FANCE, FANCG, FANCI, FAT1, FBXW7, FGFR1, FGFR2, FGFR3, FH, FIP1L1, FLT1, FLT3, FLT4, FOXO1, FUS, GATA6, GNA11, GPC3, H3-3A, HFE, HRAS, IDH1, IDH2, IGF1R, JAK2, KAT6A, KDM6A, KDR, KEAP1, KMT2A, KMT2D, KRAS, LMO2, MAP2K1, MCM8, MED12, MEN1, MLH1, MLH3, MRE11, MSH2, MSH6, MTA1, MTOR, MUS81, MUTYH, MYB, MYBL1, NCOA2, NF2, NFE2L2, NFKBIZ, NOTCH2, NRG1, NSD1, NSD2, NT5C2, NTRK1, NTRK2, NTRK3, NUP214, NUTM1, PAX5, PAXIP1, PBRM1, PDGFRA, PDGFRB, PIK3CA, PIK3R1, PML, PMS1, PNKP, POLD1, POLE, PPP2R1A, PRKCI, PRKN, PRSS1, PTCH1, PTEN, PTK2B, PTPN14, QKI, RAD21, RAD50, RAD52, RAF1, RARA, RASA1, RB1, REL, RET, RHOT1, ROS1, RPA1, RPTOR, RSPO3, RUNX1, SBDS, SDHA, SDHB, SDHC, SDHD, SETBP1, SETD2, SF3B1, SLX4, SMAD4, SMARCA4, SS18, STAT6, STK11, SUFU, SUZ12, TCF7L2, TDG, TMPRSS2, TOPBP1, TP53, TP53BP1, TRAF3, TRIM37, TSC2, UIMC1, USP8, WAS, WRN, WWTR1, XPO1, XRCC3, YWHAE, ZNF217
Column: NIHMS977514-supplement-Sup_Table_17.xlsx-SNV_Indel_Phased-Canonical_Hugo_Symbol
Caption: phased for MCF7, A549 and additional cell lines are provided as Supplementary Tables 5, **17**

Genes (200): ABCB11, ABL1, AKT3, ALK, APC, ARHGEF12, ARID1A, ARID1B, ATM, ATR, AXL, BARD1, BCL6, BCOR, BRAF, BRCA2, BRIP1, CARD11, CBFA2T3, CBFB, CBL, CCND3, CD79B, CDH4, CHEK2, CIC, CIITA, CREBBP, CRTC1, CRTC3, CTNNA1, CUX1, CXCR4, CYLD, DCLRE1C, DDB1, DICER1, DOCK8, EGFR, EGLN1, EME1, ERBB2, ERBB3, ERBB4, ERCC3, ERCC4, ERCC6, ERG, ESR1, ETV1, ETV4, ETV5, ETV6, EWSR1, EXT2, EZH2, FAAP100, FANCA, FANCB, FANCD2, FANCE, FANCG, FANCI, FAT1, FBXW7, FGFR1, FGFR2, FGFR3, FH, FIP1L1, FLT1, FLT3, FLT4, FOXO1, FUS, GATA6, GNA11, GPC3, H3-3A, HFE, HRAS, IDH1, IDH2, IGF1R, IL7R, JAK2, KAT6A, KDM6A, KDR, KEAP1, KMT2A, KMT2D, KRAS, LMO2, MAP2K1, MCM8, MDM2, MECOM, MED12, MEN1, MET, MGA, MLH1, MLH3, MRE11, MSH2, MSH6, MTA1, MTOR, MUS81, MUTYH, MYB, MYBL1, NCOA2, NF2, NFE2L2, NFKBIZ, NOTCH2, NRG1, NSD1, NSD2, NT5C2, NTRK1, NTRK2, NTRK3, NUP214, NUTM1, PAX5, PAXIP1, PBRM1, PDGFRA, PDGFRB, PIK3CA, PIK3R1, PML, PMS1, PNKP, POLD1, POLE, PPP2R1A, PRKCI, PRKN, PRSS1, PTCH1, PTEN, PTK2B, PTPN14, QKI, RAD21, RAD50, RAD52, RAF1, RARA, RASA1, RB1, REL, RET, RHOT1, RICTOR, RIF1, ROS1, RPA1, RPTOR, RSPO3, RUNX1, SBDS, SDHA, SDHB, SDHC, SDHD, SETBP1, SETD2, SF3B1, SLX4, SMAD4, SMARCA4, SS18, STAT6, STK11, SUFU, SUZ12, TCF7L2, TDG, TMPRSS2, TOPBP1, TP53, TP53BP1, TRAF3, TRIM37, TSC2, TSHR, UIMC1, USP8, WAS, WRN, WWTR1, XPO1, XRCC3, YWHAE, ZNF217
Column: NIHMS977514-supplement-Sup_Table_17.xlsx-SNV_Indel_Phased-BestEffect_Hugo_Symbol
Caption: phased for MCF7, A549 and additional cell lines are provided as Supplementary Tables 5, **17**

Paper: PMC6522222 (part 2 of 2)
